Paper: PMC7238332
Gene lists read by software from the paper's tables and supplementary files (Rummagene). Names were converted to human gene symbols, whatever the organism studied; row order is not kept.

Column: 5323614.f1.xlsx-pro_gene_cox-gene
Caption: Table S1: the 1569 candidate prognostic genes, coefficients, z-score, p values, and HR  Click here for additional data file
Genes (1551): ABCB1, ABCC2, ABCD2, ABCF1, ABHD10, ABHD18, ABR, ACAP1, ACSL4, ACSM3, ACTR3, ACTR6, ADA2, ADAM28, ADAMDEC1, ADGRE5, ADGRG5, ADISSP, ADORA2A, AFTPH, AGAP2, AGK, AHDC1, AHI1, AIF1, AIM2, AIMP1, AJUBA, AKAP5, AKAP7, AKT1, ALG1, ALG13, ALG8, ALKBH6, ALPK1, AMD1, AMPD1, ANAPC4, ANKRA2, ANKRD22, ANKRD36C, ANKRD49, ANKRD52, ANKRD9, ANO9, ANXA2R, ANXA7, AOAH, AP1M1, AP3D1, AP5S1, APBB1IP, APCDD1, APH1A, APIP, APOBEC3D, APOBEC3F, APOBEC3G, APOBEC3H, APOL1, APOL2, APOL3, APOL4, APOL6, ARAP2, ARF3, ARHGAP12, ARHGAP18, ARHGAP25, ARHGAP39, ARHGAP9, ARHGEF3, ARHGEF6, ARID4A, ARID5A, ARL1, ARL11, ARL13B, ARL14EP, ARL6IP5, ARMC6, ARMH1, ARRDC5, ART3, ASF1A, ASXL1, ATG16L2, ATG3, ATG4A, ATG5, ATG9A, ATL2, ATOSA, ATP11A, ATP1B1, ATP2A3, ATP6AP2, ATP6V0C, ATP6V0D1, AXIN1, B2M, B3GAT2, B3GLCT, B3GNT4, B4GALT2, BAG6, BAHCC1, BANP, BAP1, BATF2, BBC3, BBIP1, BCAP29, BCAS4, BCL2L14, BCL7C, BCORL1, BET1, BIN2, BIRC3, BKGD, BLOC1S3, BLTP3B, BNIP1, BOK, BPHL, BRD4, BRF1, BRINP1, BSND, BSPH1, BTBD19, BTBD2, BTBD9, BTLA, BTN3A1, BTN3A3, BYSL, C11orf21, C11orf24, C11orf58, C16orf54, C17orf75, C19orf38, C19orf47, C1D, C1GALT1C1, C1QA, C1QB, C1RL, C1orf122, C1orf162, C1orf52, C2orf80, C3AR1, C4orf50, C5orf15, C7orf25, C9orf72, CACFD1, CACNB3, CACNG2, CALCOCO2, CALHM1, CALHM6, CALM3, CAMK4, CAMSAP1, CAPRIN2, CARD11, CARF, CARM1, CARMIL2, CARTPT, CASKIN2, CASP2, CASP3, CASP4, CASP7, CASP8, CATSPER2, CBLN2, CCDC18, CCDC186, CCDC194, CCDC28A, CCDC32, CCDC59, CCDC66, CCDC69, CCDC7, CCDC88B, CCDC90B, CCDC97, CCL1, CCL25, CCL4, CCL4L2, CCL5, CCL8, CCNC, CCND2, CCNF, CCNI2, CCNL1, CCPG1, CCR1, CCR2, CCR3, CCR5, CCR8, CD164, CD1D, CD2, CD200R1, CD226, CD247, CD27, CD274, CD300LF, CD33, CD38, CD3D, CD3E, CD3G, CD40, CD46, CD47, CD48, CD53, CD58, CD6, CD69, CD7, CD72, CD74, CD80, CD84, CD86, CD8A, CD8B, CD96, CDC40, CDC42BPB, CDC50A, CDH20, CDH3, CDH8, CDIP1, CDR2, CDYL, CEBPB, CEBPZ, CEBPZOS, CENATAC, CEP120, CEP162, CEP290, CEP43, CEP44, CEP57, CEP57L1, CEP85L, CERK, CFAP157, CFAP36, CFAP68, CFB, CFL2, CFLAR, CGAS, CGRRF1, CHD4, CHERP, CHI3L1, CHIC1, CHM, CHMP5, CHTF8, CIAO2A, CIB2, CIBAR1, CIITA, CIRSR, CLCN7, CLDN17, CLDND1, CLEC10A, CLEC16A, CLEC2B, CLEC2D, CLEC4A, CLEC4D, CLEC4E, CLEC6A, CLEC7A, CLIC2, CLK4, CLN6, CLNK, CMC1, CNOT6L, CNTD1, CNTFR, CNTLN, COL22A1, COMMD3, COMMD8, COPB1, COPS2, COPS5, CORO1A, CPEB3, CRBN, CREBBP, CREBZF, CREG1, CREM, CRIP1, CRIPT, CRLF3, CRTAM, CRYBA1, CRYBB3, CRYGA, CRYGC, CS, CSF1, CSF2RB, CSGALNACT1, CSGALNACT2, CSNK1E, CTBS, CTDP1, CTNS, CTSS, CTSW, CTTN, CTXN1, CUL2, CUTA, CWC15, CXCL10, CXCL11, CXCL13, CXCL9, CXCR3, CXCR6, CXorf38, CYB5R3, CYBB, CYFIP2, CYLD, CYSLTR1, CYTIP, DAPK2, DAPP1, DAZ1, DBI, DBN1, DCAF7, DCTN1, DCTN6, DCTPP1, DDHD1, DDX41, DDX60, DDX60L, DEF6, DEFB110, DENND1B, DENND3, DENND4A, DERL3, DEXI, DGCR8, DGLUCY, DIS3L, DIS3L2, DLG3, DNAJB9, DNAJC5B, DNAL4, DNTTIP2, DOCK11, DOCK8, DORIP1, DPM1, DPP10, DPY30, DPYD, DR1, DRAM1, DRD3, DTHD1, DTX3L, DTX4, DUSP5, DYNLT1, DYNLT2, DYRK1B, DZIP3, EAF2, EBAG9, EED, EEF1AKMT1, EEF2KMT, EFCAB13, EFCAB7, EFHD1, EFNA4, EGR3, EHMT1, EHMT2, EID1, EIF1AX, EIF2A, EIF3J, EIF3M, EIF4A2, EIF4E3, EIF6, ELFN1, ELSPBP1, EMB, EMC4, EMC7, ENPP3, ENPP4, EP400, EPB41L2, EPN1, EPSTI1, ERAP2, ERCC5, ERFL, ERGIC2, ERI3, ERLEC1, ERMARD, ERMN, ERO1B, ERP44, ESX1, ETAA1, EVI2A, EVI2B, EVI5, EVI5L, EXOC3L4, FADD, FAH, FAM111A, FAM174B, FAM184A, FAM209B, FAM20A, FAM3C, FAR1, FARP1, FAS, FASLG, FBLL1, FBRSL1, FBXL18, FBXO16, FBXO17, FBXO48, FBXO8, FBXW7, FCER1G, FCGR1A, FCGR2A, FCGR3A, FCN3, FCRL3, FCRL5, FCRL6, FDX1, FEV, FGD1, FGD2, FGD3, FGF2, FGFR1OP2, FGL2, FGR, FHOD3, FIZ1, FKBP4, FLAD1, FLT3LG, FLVCR2, FLYWCH1, FMR1, FNDC3B, FOXM1, FOXN2, FOXP4, FRA10AC1, FRG1, FRMD5, FUNDC1, FUT8, FUT9, FYB1, GAB2, GAB3, GABRQ, GAD1, GALK2, GALM, GATAD2A, GBP1, GBP2, GBP3, GBP4, GBP5, GCA, GCC2, GCH1, GCNT1, GIMAP1, GIMAP2, GIMAP4, GIMAP5, GIMAP6, GIMAP7, GIMAP8, GINM1, GIPR, GJB6, GLCCI1, GLIPR1, GLRX, GMFG, GNGT2, GNLY, GNPDA2, GNRH1, GOLM2, GOLT1B, GOPC, GORAB, GPAA1, GPR143, GPR146, GPR171, GPR174, GPR183, GPR65, GPR84, GPSM1, GRAMD1C, GRIPAP1, GRK5, GRWD1, GSAP, GSDMB, GSDMD, GSG1L, GSKIP, GSTP1, GTF2E2, GTF3C2, GYS1, GZMA, GZMB, GZMH, GZMK, H2BC11, HAPLN3, HAVCR1, HAVCR2, HCFC1, HCLS1, HCN4, HCST, HDAC8, HEATR9, HECA, HELB, HESX1, HID1, HIF1A, HK3, HLA-B, HLA-C, HLA-DMA, HLA-DMB, HLA-DOA, HLA-DOB, HLA-DPA1, HLA-DPB1, HLA-DQA1, HLA-DQA2, HLA-DQB1, HLA-DQB2, HLA-DRA, HLA-DRB1, HLA-DRB5, HLA-F, HMOX2, HNRNPUL1, HPF1, HPRT1, HS3ST3B1, HSCB, HSD11B1, HSH2D, HSPA13, HSPA2, HTR5A, IBA57, IBTK, ICAM3, ICOS, ID2, IDO1, IDO2, IDS, IFI30, IFI35, IFI44, IFI44L, IFIH1, IFIT2, IFIT3, IFIT5, IFITM1, IFITM3, IFNA21, IFNAR2, IFNG, IFNGR1, IFT20, IFT80, IFTAP, IGSF6, IKBIP, IKZF1, IKZF3, IL10RA, IL12RB1, IL13, IL15, IL15RA, IL17D, IL18, IL18BP, IL18R1, IL18RAP, IL21R, IL27, IL27RA, IL2RA, IL2RB, IL2RG, IL32, IL33, IMMP1L, INSIG2, INTS1, INTS10, INTS4, IP6K1, IPCEF1, IPO13, IPO9, IQANK1, IQCB1, IQCE, IRAG2, IRAK2, IRF1, IRF2, IRF8, IRF9, IRGQ, IRX3, ISL1, ISX, ITGAL, ITGB3BP, ITGB7, ITK, ITM2A, ITM2B, ITSN2, JAG2, JAK2, JAK3, JAKMIP1, JAML, JCHAIN, JHY, JMJD8, JPH2, JPT2, JSRP1, KATNBL1, KATNIP, KBTBD3, KBTBD8, KCNA3, KCNA7, KCNMB1, KCNN4, KCTD10, KCTD21, KCTD6, KDM4B, KDM4C, KDM7A, KHSRP, KIAA0040, KIAA1210, KIF1C, KIF5B, KIR2DL4, KIR3DL2, KIT, KLF9, KLHDC7B, KLHL2, KLK12, KLRB1, KLRC1, KLRD1, KLRG1, KLRK1, KMT2D, KPNA5, KRABD4, KRCC1, KRT14, KRT16, KRT17, KRT5, KRT6A, KRT6B, KRT6C, KRTAP19-4, L3HYPDH, LAG3, LAMP3, LAP3, LAPTM4B, LAPTM5, LARP7, LAT, LAX1, LCE3A, LCK, LCN12, LCP2, LEUTX, LGALS2, LHB, LIF, LILRB1, LILRB2, LILRB4, LIMS1, LMBRD1, LMBRD2, LPAR6, LRIG1, LRRC24, LRRC43, LRRC4B, LRRC8B, LRRC8C, LRRK2, LST1, LTA, LTV1, LY75, LY9, LYRM1, LYSMD2, LYZ, MAGOHB, MAN1A1, MANEA, MAP3K5, MAP3K7CL, MAP3K8, MAPK7, MARCHF1, MAT2B, MAZ, MBD2, MBD4, MBNL1, MBP, MBTPS2, MC3R, MCAT, MCEE, MCOLN2, MCTS1, MCU, MCUB, MDC1, MECR, MED10, MED20, MED22, MED7, MEI1, MEPCE, METTL15, METTL5, MFAP2, MFF, MGAT4A, MGAT5B, MGRN1, MIA2, MICALL1, MILR1, MINDY3, MISO1, MITD1, MLKL, MLST8, MMP17, MMP25, MNDA, MNT, MOB1A, MON1A, MOSPD3, MPHOSPH10, MPP1, MPZL3, MRPL1, MRPL22, MRPL32, MRPS2, MRPS22, MRTFA, MS4A6A, MSL3, MSS51, MTCL2, MTO1, MTRF1, MYBPC3, MYBPH, MYO10, MYO1F, MZB1, N4BP2L1, N4BP2L2, NAA20, NAB2, NAMPT, NATD1, NCCRP1, NCEH1, NCF1, NCF4, NCK1, NCKAP1L, NCKAP5L, NCOA5, NCOA6, NCOA7, NCS1, NDUFAF7, NDUFC2, NDUFV1, NEIL2, NEURL3, NFATC4, NFKBIA, NFKBIZ, NFU1, NFYB, NKAP, NKG7, NLRC3, NLRC4, NLRC5, NLRP1, NLRP6, NMI, NMRK1, NNMT, NOD2, NOTCH3, NPHP3, NPHP4, NR1H3, NR5A1, NRM, NSMF, NSRP1, NSUN6, NT5DC2, NTNG2, NUB1, NUBP2, NUCB2, NUDT14, NUDT8, NUGGC, NUP214, NUS1, NXT2, NYNRIN, OAS1, OASL, OCA2, ODF2L, OFD1, OGFRL1, OGT, OMA1, OPA3, OPTN, OR10T2, OR2A12, OR2T35, OR4D5, OR4M2, OR52A1, OR6C2, OR6C70, OR9K2, ORMDL1, OTULINL, OTX1, P2RX1, P2RY10, P2RY13, P2RY14, P2RY6, P2RY8, PABIR3, PAK4, PAQR7, PARP1, PARP11, PARP12, PARP14, PARP15, PARP8, PARP9, PARS2, PARVA, PARVG, PATL2, PCED1B, PCGF5, PCIF1, PCMTD1, PCNP, PCNX2, PDCD1, PDCD10, PDCD1LG2, PDE6B, PEDS1, PEPD, PEX10, PEX13, PEX7, PF4, PFDN4, PFDN5, PGBD4, PGGHG, PGM3, PHACTR1, PHF11, PHYKPL, PI4K2B, PIAS4, PIGQ, PIK3R6, PILRA, PILRB, PIM2, PIN4, PITX1, PKD1L3, PKMYT1, PKP1, PLA2G1B, PLA2G2D, PLA2G5, PLA2G7, PLAAT4, PLAGL2, PLCB2, PLEK, PLEKHA1, PLEKHA3, PMS1, PNISR, POC1B, POC5, POLR1A, POLR2A, POLR3H, POR, POT1, POTEC, POU2AF1, PPA1, PPARD, PPIG, PPIL4, PPP1CB, PPP1R12A, PPP1R2, PPP1R26, PPP2R1A, PPP2R5D, PPP3CB, PPP3CC, PPP4R4, PPRC1, PPWD1, PRADC1, PRAMEF5, PRCC, PRDM1, PRF1, PRKACB, PRKAR2B, PRKCQ, PRPF18, PRPF39, PRPS2, PRR12, PRRC2A, PRRT4, PRXL2B, PSD4, PSKH1, PSMA1, PSMA2, PSMA3, PSMA4, PSMA6, PSMB1, PSMB8, PSMB9, PSMC6, PSMD6, PSME1, PSME2, PSTPIP1, PTDSS1, PTGDR, PTGER2, PTK2B, PTK7, PTPN2, PTPN22, PTPN23, PTPN4, PTPN6, PTPN7, PTPRC, PTPRE, PTS, PTTG2, PUS10, PWWP3A, PXDNL, PYGO2, PYHIN1, PYROXD1, QRSL1, RAB12, RAB18, RAB40C, RABGGTB, RABIF, RABL6, RAC3, RAI1, RANBP6, RANGAP1, RAP1A, RAP2C, RARRES1, RASA2, RASAL3, RASGRP1, RASSF5, RAVER1, RB1CC1, RBIS, RBM14, RBM27, RBM41, RBM43, RBM45, RBM47, RBM7, RBMX2, RBPJ, REC8, RETREG1, RFFL, RFK, RFX6, RGL4, RGPD6, RGS18, RHCG, RHOH, RHOT1, RIGI, RILPL2, RIT2, RITA1, RNASE6, RNASET2, RNF13, RNF149, RNF40, RPF1, RPGR, RPL26, RPL31, RPL5, RPS25, RPS6, RPTOR, RPUSD1, RREB1, RSAD2, RTCA, RTL10, RTL6, RTP5, RUFY4, RUNDC3B, RWDD1, RWDD2A, S1PR4, SACK1H, SALL3, SAMD3, SAMD4B, SAMD9, SAMD9L, SAMHD1, SAMSN1, SAR1B, SARAF, SASH3, SATB1, SAXO3, SC5D, SCAF4, SCAP, SCFD1, SCIMP, SCPEP1, SCRIB, SDHD, SEC31B, SEC62, SECTM1, SEL1L3, SELENOF, SELENOK, SELENOT, SELL, SEMA4D, SEMA6A, SENP7, SEPSECS, SEPTIN1, SEPTIN7, SERGEF, SERINC4, SERP1, SERPINA1, SETD1A, SETD1B, SF1, SF3B4, SFN, SFR1, SFT2D1, SGCB, SGMS1, SGPP1, SH2D1A, SH2D7, SH3BGRL, SH3BP4, SIGLEC10, SIGLEC14, SIRPG, SIT1, SKAP2, SLA, SLA2, SLAMF6, SLAMF8, SLC12A3, SLC25A12, SLC25A14, SLC25A23, SLC25A53, SLC27A4, SLC31A2, SLC34A1, SLC35A1, SLC35A3, SLC35A4, SLC35B2, SLC38A12, SLC38A8, SLC39A1, SLC41A2, SLC4A2, SLC5A3, SLC7A1, SLC9A1, SLC9A7, SLFN11, SLFN12, SLFN12L, SLFN13, SLFN14, SLU7, SMARCA4, SMARCD1, SMCO4, SMIM20, SMTNL1, SNAP23, SNAPC5, SNRPB2, SNX10, SNX14, SNX2, SNX20, SNX6, SNX8, SOX12, SOX4, SP100, SP110, SP140, SP140L, SP4, SPAG1, SPAG8, SPATA1, SPATA13, SPATA7, SPATC1, SPCS3, SPN, SPOCK2, SPOPL, SPPL2A, SPRR1A, SPRR1B, SPRR2A, SPRR2F, SQOR, SRCAP, SRD5A3, SRGN, SSB, SSTR2, SSX2IP, SSX5, ST8SIA4, STAC3, STAM2, STAMBPL1, STARD4, STAT1, STAT4, STK17A, STK26, STK32C, STK35, STK40, STRN4, STUB1, STX16, STXBP3, STYX, SUB1, SUMO4, SUSD3, SUZ12, SYDE1, SYNGR1, SYTL3, TAF1D, TAGAP, TANK, TAP1, TAP2, TAPBPL, TAS2R20, TAS2R31, TASL, TAX1BP1, TBC1D10B, TBC1D10C, TBC1D13, TBC1D15, TBC1D16, TBC1D8B, TBC1D9B, TBCEL, TBK1, TBPL1, TBX19, TBX21, TC2N, TEAD3, TECPR2, TEFM, TELO2, TENT5C, TESPA1, TFAP2A, TFAP2C, TFAP2E, TFAP4, TFEC, TGFBRAP1, THAP1, THAP6, THAP8, THEMIS, THG1L, THOC7, THRA, THYN1, TIFA, TIFAB, TIGD4, TIGIT, TIMP1, TIPE2, TLDC2, TLK1, TLR1, TLR2, TLR3, TLR4, TLR8, TMEM106B, TMEM126A, TMEM126B, TMEM156, TMEM167B, TMEM184B, TMEM201, TMEM242, TMEM273, TMEM35B, TMEM87B, TMEM94, TMF1, TMPRSS13, TMSB4X, TNFAIP2, TNFAIP8, TNFRSF17, TNFRSF18, TNFRSF25, TNFRSF4, TNFRSF9, TNFSF10, TNFSF13B, TNFSF14, TNIP3, TOGARAM2, TPCN2, TPRKB, TPRN, TRAF1, TRAF3IP3, TRAF7, TRAFD1, TRANK1, TRAPPC6B, TRAT1, TRIM21, TRIM22, TRIM27, TRIM32, TRIM34, TRIM5, TRIM52, TRIM69, TRIP4, TRMT11, TRMT13, TSEN34, TSHR, TSLIG3B, TSPAN32, TSPAN9, TSR3, TTC24, TTC39B, TTC39C, TTC7A, TTLL12, TTN, TTYH3, TUBB, TUBE1, TVP23B, TXNDC15, UBA3, UBA7, UBALD1, UBAP2L, UBASH3A, UBD, UBE2B, UBE2D1, UBE2J1, UBE2L6, UBE2O, UBN1, UBQLN4, UBR1, UBXN4, UFL1, ULK1, UMAD1, UNC45A, UNC50, UNG, UPRT, URB2, USP15, USP16, USP33, USP35, UTP6, UTRN, VAMP1, VAMP4, VAMP5, VARS1, VAV1, VBP1, VCPKMT, VNN2, VPS13C, VPS53, VRK2, VWA5A, WAS, WDR44, WDR81, WDR89, WIPI2, WIZ, WNK2, WNT4, WSB1, WTAP, WTIP, XAF1, XCL2, XIAP, XRN1, YAE1, YEATS4, YIPF4, YIPF6, YY2, ZAN, ZAP70, ZBED2, ZBED4, ZBED5, ZBED8, ZBP1, ZBTB12, ZBTB25, ZBTB32, ZBTB39, ZBTB45, ZBTB9, ZC3H10, ZC3H12D, ZC3H3, ZC3H6, ZCCHC4, ZCCHC7, ZCRB1, ZDHHC13, ZDHHC17, ZDHHC21, ZDHHC23, ZDHHC8, ZEB1, ZER1, ZFAND6, ZFP41, ZMAT1, ZMYM6, ZMYND15, ZNF142, ZNF182, ZNF205, ZNF213, ZNF25, ZNF267, ZNF277, ZNF438, ZNF540, ZNF574, ZNF628, ZNF629, ZNF687, ZNF703, ZNF71, ZNF721, ZNF724, ZNF730, ZNF74, ZNF749, ZNF75D, ZNF768, ZNF777, ZNF80, ZNF831, ZNG1F, ZNHIT3, ZNRF2, ZRANB2, ZRSR2, ZUP1

Column: BMRI2020-5323614.nxml--ENSG_ID
Caption: and p value of the 6 genes and the relative importance is summarized in **Table 3**  The 6 genes significantly associated with the overall survival in training set patientsIQCERFX6CLEC2BGPAA1BAHCC1AGAP2
Genes (20): APOBEC3G, CDH20, CFAP36, CLEC2B, CTBS, GATAD2A, GBP2, GBP4, GIMAP2, KCNA7, MLKL, NMI, NUCB2, RWDD2A, SAMD9L, SRCAP, THYN1, TRIM22, UBA7, UBE2L6

Column: BMRI2020-5323614.nxml--Ensemble_gene_ID; BMRI2020-5323614.nxml--Symbol
Genes (6): AGAP2, BAHCC1, CLEC2B, GPAA1, IQCE, RFX6

Column: 5323614.f2.xlsx-Supplement_Table_2-1p12
Caption: Table S2: records of genes that are significantly amplified on each fragment  Click here for additional data file
Genes (58): ACP6, ANKRD34A, ANKRD35, BCL9, BOLA1, CD160, CHD1L, FCGR1A, FMO5, GJA5, GJA8, GPHRA, GPHRB, H2AC18, H2AC20, H2AC21, H2BC18, H2BC21, H3C13, H3C15, H4C14, HJV, HYDIN, ITGA10, LIX1L, NBPF10, NBPF11, NBPF12, NBPF14, NBPF15, NBPF20, NBPF8, NBPF9, NOTCH2, NUDT17, NUDT4B, PDE4DIP, PDZK1, PEX11B, PIAS3, POLR3C, POLR3GL, PPIAL4A, PPIAL4C, PPIAL4D, PPIAL4E, PPIAL4G, PRKAB2, RBM8A, RNF115, RUMY2, RUMY3, RUMY4, SEC22B, SRGAP2B, SRGAP2C, SV2A, TXNIP

Column: 5323614.f2.xlsx-Supplement_Table_2-8q24_3
Caption: Table S2: records of genes that are significantly amplified on each fragment  Click here for additional data file
Genes (146): ADCK5, ADCY8, ADGRB1, AGO2, ANXA13, ARC, ARHGAP39, ASAP1, ATAD2, BOP1, C8orf33, C8orf76, C8orf82, CATSPERQ, CCDC166, CCN4, CHRAC1, COL22A1, COMMD5, CPSF1, CYC1, CYP11B1, CYP11B2, CYRIB, DENND3, DERL1, DGAT1, DNAAF11, EEF1D, EFR3A, EPPK1, EXOSC4, FAM135B, FAM91A1, FBXL6, FBXO32, FER1L6, FOXH1, GFUS, GLI4, GML, GPAA1, GPIHBP1, GPR20, GPT, GRINA, GSDMC, GSDMD, HAS2, HGH1, HHLA1, HSF1, IQANK1, JRK, KCNK9, KCNQ3, KHDRBS3, KIFC2, KLHL38, LRATD2, LRRC14, LRRC24, LY6D, LY6E, LY6H, LY6K, LYNX1, LYPD2, MAF1, MAFA, MAPK15, MROH1, MROH5, MROH6, MTSS1, MYC, NAPRT, NDRG1, NDUFB9, NRBP2, NSMCE2, NTAQ1, OC90, OPLAH, PARP10, PHF20L1, PLEC, POU5F1B, PPP1R16A, PSCA, PTK2, PTP4A3, PUF60, PYCR3, RECQL4, RHPN1, RNF139, RPL8, SACK1A, SACK1H, SCRIB, SCRT1, SCX, SHARPIN, SLA, SLC33A2, SLC39A4, SLC45A4, SLC52A2, SLURP1, SPATC1, SQLE, ST3GAL1, TATDN1, TBC1D31, TG, THEM6, TIGD5, TMEM65, TMEM71, TONSL, TOP1MT, TRAPPC9, TRIB1, TSNARE1, TYW2, VPS28, WASHC5, WDR97, ZC3H3, ZFAT, ZFP41, ZFTRAF1, ZHX1, ZHX1-C8orf76, ZHX2, ZNF16, ZNF250, ZNF251, ZNF34, ZNF517, ZNF572, ZNF623, ZNF696, ZNF7, ZNF707

Column: 5323614.f2.xlsx-Supplement_Table_2-17q25_3
Caption: Table S2: records of genes that are significantly amplified on each fragment  Click here for additional data file
Genes (278): AANAT, ABCA10, ABCA5, ABCA6, ABCA8, ABCA9, ACE, ACOX1, ACTG1, AFMID, ALYREF, AMZ2, ANAPC11, APOH, APPBP2, ARHGDIA, ARL16, ARMC7, ARSG, ASPSCR1, ATP5PD, AXIN2, BAHCC1, BAIAP2, BCAS3, BIRC5, BPTF, BRIP1, BTBD17, C17orf58, C1QTNF1, CA4, CACNG1, CACNG4, CACNG5, CANT1, CARD14, CASKIN2, CBX2, CBX4, CBX8, CCDC137, CCDC40, CCDC47, CCDC57, CD300A, CD300C, CD300E, CD300LB, CD300LD, CD300LF, CD7, CD79B, CDC42EP4, CDK3, CDR2L, CENPX, CEP112, CEP131, CEP295NL, CEP95, CHCT1, CHMP6, COG1, CPSF4L, CSH1, CSH2, CSHL1, CSNK1D, CYB561, CYBC1, CYGB, CYTH1, DCAF7, DCXR, DDX42, DDX5, DNAH17, DNAI2, DUS1L, EFCAB3, EIF4A3, ENDOV, ENGASE, ENPP7, ERLN, ERN1, EVPL, EXOC7, FAAP100, FADS6, FAM20A, FASN, FBF1, FDXR, FN3K, FN3KRP, FOXJ1, FOXK2, FSCN2, FTSJ3, GAA, GALK1, GALR2, GCGR, GGA3, GH1, GH2, GNA13, GPR142, GPRC5C, GPS1, GRB2, GRIN2C, H3-3B, HEATR6, HELZ, HEXD, HGS, HID1, ICAM2, IL40, INTS2, ITGB4, JMJD6, JPT1, KCNH6, KCNJ16, KCNJ2, KCTD2, KIF19, KPNA2, LGALS3BP, LIMD2, LLGL2, LMTK1, LRRC37A3, LRRC45, MAFG, MAP2K6, MAP3K3, MCRIP1, MED13, METRNL, METTL23, METTL2A, MFSD11, MGAT5B, MIF4GD, MILR1, MRC2, MRPL12, MRPL38, MRPL58, MRPS7, MTNAP1, MXRA7, MYADML2, MYO15B, NACA2, NARF, NAT9, NDUFAF8, NHERF1, NOL11, NOTUM, NPB, NPLOC4, NPTX1, NT5C, NUP85, OGFOD3, OTOP2, OTOP3, OXLD1, P4HB, PCYT2, PDE6G, PECAM1, PGS1, PITPNC1, POLG2, PPM1D, PPP1R27, PRCD, PRKAR1A, PRKCA, PRPSAP1, PRR29, PSMC5, PSMD12, PVALEF, PYCR1, QRICH2, QTGAL, RAB37, RAB40B, RAC3, RBFOX3, RECQL5, RFNG, RGS9, RHBDF2, RNF157, RNF213, RNFT1, RPL38, RPS6KB1, RPTOR, SAP30BP, SCN4A, SDK2, SEC14L1, SECTM1, SGSH, SIRT7, SLC16A3, SLC16A5, SLC16A6, SLC25A10, SLC25A19, SLC26A11, SLC38A10, SLC38A12, SLC39A11, SMARCD2, SMIM5, SMURF2, SOCS3, SOX9, SPHK1, SRP68, SRSF2, SSTR2, ST6GALNAC1, ST6GALNAC2, STRADA, SUMO2, SYNGR2, TACO1, TANC2, TBC1D16, TBCD, TBX2, TBX4, TEN1, TEPSIN, TEX19, TEX2, TIMP2, TK1, TLK2, TMC6, TMC8, TMEM235, TMEM94, TNRC6C, TRIM47, TRIM65, TSEN54, TSPAN10, TTYH2, TUBD1, UBALD2, UBE2O, UNC13D, UNK, USH1G, USP32, USP36, UTS2R, VCF1, VMP1, WBP2, WDR45B, WIPI1, ZACN, ZNF750

Column: 5323614.f2.xlsx-Supplement_Table_2-1q44
Caption: Table S2: records of genes that are significantly amplified on each fragment  Click here for additional data file
Genes (7): AHCTF1, CNST, KIF26B, SCCPDH, SMYD3, TFB2M, ZNF695

Column: 5323614.f2.xlsx-Supplement_Table_2-15q26_1
Caption: Table S2: records of genes that are significantly amplified on each fragment  Click here for additional data file
Genes (75): ABHD2, ACAN, ADAMTS17, AEN, ALDH1A3, ANPEP, AP3S2, ARPIN, ARPIN-AP3S2, ARRDC4, ASB7, BLM, CERS3, CHD2, CHSY1, CIB1, CRTC3, DET1, FAM174B, FANCI, FES, FURIN, GDPGP1, HAPLN3, HDDC3, IDH2, IGF1R, IQGAP1, ISG20, KIF7, LINS1, LRRC28, LRRK1, LYSMD4, MAN2A2, MCTP2, MEF2A, MESP1, MESP2, MFGE8, MRPL46, MRPS11, NGRN, NR2F2, NTRK3, OR4F15, OR4F6, PCSK6, PEX11A, PGPEP1L, PLIN1, POLG, PRC1, RCCD1, RGMA, RHCG, RLBP1, SELENOS, SEMA4B, SLCO3A1, SNRPA1, SPATS1, ST8SIA2, SV2B, SYNM, TARS3, TICRR, TM2D3, TTC23, TTLL13, UNC45A, VPS33B, WDR93, ZNF710, ZNF774

Column: 5323614.f2.xlsx-Supplement_Table_2-12q14_1
Caption: Table S2: records of genes that are significantly amplified on each fragment  Click here for additional data file
Genes (7): AGAP2, CDK4, CYP27B1, EEF1AKMT3, METTL1, TSFM, TSPAN31

Column: 5323614.f2.xlsx-Supplement_Table_2-7p22_3
Caption: Table S2: records of genes that are significantly amplified on each fragment  Click here for additional data file
Genes (77): ACTB, ADAP1, AIMP2, AMZ1, ANKRD61, AP5Z1, BRAT1, C1GALT1, CARD11, CCZ1, CCZ1B, CHLSN, CHST12, COL28A1, COX19, CYP2W1, CYTH3, DAGLB, DNAAF5, EIF2AK1, EIF3B, ELFN1, FAM20C, FAM220A, FBXL18, FOXK1, FSCN1, GET4, GLCCI1, GNA12, GPER1, GPR146, GRID2IP, GRIFIN, ICA1, INTS1, INTS15, IQCE, KDELR2, LFNG, MAD1L1, MAFK, MICALL2, MIOS, MMD2, MRM2, NUDT1, NXPH1, OCM, PAPOLB, PDGFA, PMS2, PRKAR1B, PSMG3, RAC1, RADIL, RBAK, RBAK-RBAKDN, RNF216, RPA3, RSPH10B, SDK1, SLC29A4, SNX8, SUN1, TMEM184A, TNRC18, TTYH3, UMAD1, UNCX, USP42, WIPI2, ZDHHC4, ZFAND2A, ZNF12, ZNF316, ZNF853

Column: 5323614.f2.xlsx-Supplement_Table_2-20q13_33
Caption: Table S2: records of genes that are significantly amplified on each fragment  Click here for additional data file
Genes (38): ABHD16B, ARFGAP1, ARFRP1, BIRC7, C20orf204, CHRNA4, COL20A1, DNAJC5, EEF1A2, FNDC11, GMEB2, HELZ2, KCNQ2, LIME1, LKAAEAR1, MYT1, NKAIN4, NPBWR2, OPRL1, PCMTD2, PPDPF, PRPF6, PTK6, RGS19, RTEL1, SAMD10, SLC2A4RG, SOX18, SRMS, STMN3, TCEA2, TNFRSF6B, TPD52L2, UCKL1, YTHDF1, ZBTB46, ZGPAT, ZNF512B

Column: 5323614.f3.xlsx-Supplement_Table_3-6q26
Caption: Table S3: records of genes that are notably deleted on each fragment  Click here for additional data file
Genes (49): ACAT2, AGPAT4, ARID1B, C6orf118, CLDN20, CNKSR3, DYNLT1, EZR, FBXO5, FNDC1, GTF2H5, IGF2R, IPCEF1, LPA, MAP3K4, MAS1, MRPL18, MTRF1L, MYCT1, NOX3, OPRM1, PACRG, PDE10A, PLG, PNLDC1, PRKN, QKI, RGS17, RSPH3, SCAF8, SERAC1, SLC22A1, SLC22A2, SLC22A3, SNX9, SOD2, SYNE1, SYNJ2, SYTL3, TAGAP, TCP1, TFB1M, TIAM2, TMEM181, TMEM242, TULP4, VIP, WTAP, ZDHHC14

Column: 5323614.f3.xlsx-Supplement_Table_3-5q31_3
Caption: Table S3: records of genes that are notably deleted on each fragment  Click here for additional data file
Genes (178): ABLIM3, ADRB2, AFAP1L1, ANKHD1, ANKHD1-EIF4EBP3, ANXA6, APBB3, ARAP3, ARHGAP26, ARHGEF37, ARSI, ATOX1, C5orf46, CAMK2A, CCDC69, CD14, CD74, CDX1, CSF1R, CSNK1A1, CTNNA1, CXXC5, CYSTM1, DCTN4, DELE1, DIAPH1, DNAJC18, DND1, DPYSL3, ECSCR, EIF4EBP3, FAT2, FBXO38, FCHSD1, FGF1, G3BP1, GLRA1, GM2A, GNPDA1, GPR151, GPX3, GRPEL2, GRXCR2, HARS1, HARS2, HBEGF, HDAC3, HMGXB3, HMHB1, HTR4, IGIP, IK, IL17B, IRGM, JAKMIP2, KCTD16, LARS1, MATR3, MYOZ3, MZB1, NDFIP1, NDST1, NDUFA2, NMUR2, NR3C1, NRG2, PAIP2, PCDH1, PCDH12, PCDHA1, PCDHA10, PCDHA11, PCDHA12, PCDHA13, PCDHA2, PCDHA3, PCDHA4, PCDHA5, PCDHA6, PCDHA7, PCDHA8, PCDHA9, PCDHAC1, PCDHAC2, PCDHB1, PCDHB10, PCDHB11, PCDHB12, PCDHB13, PCDHB14, PCDHB15, PCDHB16, PCDHB2, PCDHB3, PCDHB4, PCDHB5, PCDHB6, PCDHB7, PCDHB8, PCDHB9, PCDHGA1, PCDHGA10, PCDHGA11, PCDHGA12, PCDHGA2, PCDHGA3, PCDHGA4, PCDHGA5, PCDHGA6, PCDHGA7, PCDHGA8, PCDHGA9, PCDHGB1, PCDHGB2, PCDHGB3, PCDHGB4, PCDHGB5, PCDHGB6, PCDHGB7, PCDHGC3, PCDHGC4, PCDHGC5, PCYOX1L, PDE6A, PDGFRB, PFDN1, PLAC8L1, POU4F3, PPARGC1B, PPP2R2B, PRELID2, PROB1, PSD2, PURA, RBM22, RBM27, RELL2, RNF14, RPS14, SCGB3A2, SH3RF2, SH3TC2, SIL1, SLC23A1, SLC25A2, SLC26A2, SLC35A4, SLC36A1, SLC36A2, SLC36A3, SLC4A9, SLC6A7, SMIM3, SPARC, SPATA24, SPINK1, SPINK13, SPINK14, SPINK5, SPINK6, SPINK7, SPINK9, SPRY4, SRA1, STING1, STK32A, SYNPO, TAF7, TCERG1, TCOF1, TIGD6, TMCO6, TNIP1, UBE2D2, WDR55, YIPF5, ZMAT2, ZNF300

Column: 5323614.f3.xlsx-Supplement_Table_3-2q37_3
Caption: Table S3: records of genes that are notably deleted on each fragment  Click here for additional data file
Genes (21): AGXT, ANKMY1, AQP12A, AQP12B, CAPN10, COPS9, DUSP28, GPC1, GPR35, HDAC4, KIF1A, MAB21L4, MTERF4, NDUFA10, OR6B2, OR6B3, OTOS, PASK, RNPEPL1, SNED1, TWIST2

Column: 5323614.f3.xlsx-Supplement_Table_3-1p22_1
Caption: Table S3: records of genes that are notably deleted on each fragment  Click here for additional data file
Genes (43): ABCA4, ABCD3, ALG14, ARHGAP29, BARHL2, BCAR3, BRDT, BTBD8, C1orf146, CCDC18, CDC7, CNN3, DIPK1A, DNTTIP2, DR1, EPHX4, EVI5, F3, FNBP1L, GBP2, GBP4, GBP5, GBP6, GBP7, GCLM, GFI1, GLMN, HFM1, LRRC8B, LRRC8C, LRRC8D, MTF2, RPAP2, RPL5, RWDD3, SETSIP, SLC44A3, TGFBR3, TLCD4, TLCD4-RWDD3, TMED5, ZNF326, ZNF644

Column: 5323614.f3.xlsx-Supplement_Table_3-6q16_3
Caption: Table S3: records of genes that are notably deleted on each fragment  Click here for additional data file
Genes (290): ABRACL, ADAT2, ADGB, ADGRG6, AFG1L, AHI1, AIG1, AK9, AKAP12, AKAP7, AKIRIN2, ALDH8A1, AMD1, ANKRD6, ARFGEF3, ARG1, ARHGAP18, ARID1B, ARMC2, ASCC3, ASF1A, ATG5, BACH2, BCLAF1, BEND3, C6orf163, C6orf58, CALHM4, CALHM5, CALHM6, CASP8AP2, CCDC170, CCDC28A, CCN2, CCN6, CCNC, CD164, CD24, CDC40, CDK19, CENPW, CEP57L1, CEP85L, CFAP206, CGA, CITED2, CLDN20, CLVS2, CNKSR3, CNR1, COL10A1, COQ3, CTAGE9, DCBLD1, DCPH1, DDO, DSE, ECHDC1, ECT2L, ENPP1, ENPP3, EPB41L2, EPHA7, EPM2A, ESR1, EYA4, FABP7, FAM162B, FAM184A, FAM229B, FAXC, FBXL4, FBXO30, FBXO5, FHL5, FIG4, FOXO3, FRK, FUCA2, FUT9, FYN, GABRR1, GABRR2, GINM1, GJA1, GJA10, GJB7, GOPC, GPR6, GPR63, GPRC6A, GRIK2, GRM1, GTF3C6, HACE1, HBS1L, HDAC2, HDDC2, HEBP2, HECA, HEY2, HINT3, HIVEP2, HS3ST5, HSF2, HTR1E, IFNGR1, IL20RA, IL22RA2, IPCEF1, IYD, KATNA1, KIAA0408, KLHL32, KPNA5, L3MBTL3, LAMA2, LAMA4, LATS1, LIN28B, LRP11, LTV1, LYRM2, MAN1A1, MANEA, MAP3K5, MAP3K7, MAP7, MARCKS, MCHR2, MCM9, MDN1, MED23, METTL24, MICAL1, MMS22L, MOXD1, MTCL3, MTFR2, MTHFD1L, MTRES1, MTRF1L, MYB, MYCT1, NCOA7, NDUFAF4, NHSL1, NKAIN2, NMBR, NOX3, NR2E1, NT5DC1, NUP43, NUS1, OLIG3, OPRM1, OR2A4, ORC3, OSTM1, PBOV1, PCMT1, PDE7B, PDSS2, PERP, PEX3, PEX7, PHACTR2, PKIB, PLAGL1, PLEKHG1, PLN, PM20D2, PNISR, PNRC1, POPDC1, POPDC3, POU3F2, PPIL4, PPIL6, PPP1R14C, PRDM1, PRDM13, PREP, PTPRK, QRSL1, RAB32, RAET1E, RAET1G, RAET1L, RARS2, REPS1, REV3L, RFPL4B, RFX6, RGS17, RMND1, RNF146, RNF217, RNGTT, ROS1, RPF2, RPS12, RRAGD, RSPH4A, RSPO3, RTN4IP1, RWDD1, SAMD3, SAMD5, SASH1, SCAF8, SCML4, SEC63, SERINC1, SESN1, SF3B5, SGK1, SHPRH, SIM1, SLC16A10, SLC18B1, SLC22A16, SLC2A12, SLC35A1, SLC35D3, SLC35F1, SLC60A2, SMIM8, SMLR1, SMPD2, SMPDL3A, SNX3, SNX9, SOBP, SPACA1, SRSF12, STX11, STX7, STXBP5, SUMO4, SYNE1, SYNJ2, TAAR1, TAAR2, TAAR5, TAAR6, TAAR8, TAAR9, TAB2, TBC1D32, TBPL1, TCF21, TFB1M, THEMIS, TIAM2, TMEM200A, TMEM242, TMEM244, TNFAIP3, TPD52L1, TRAF3IP2, TRAPPC3L, TRDN, TRMT11, TSPYL1, TSPYL4, TSTD3P, TUBE1, TXLNB, UBE2J1, UFL1, ULBP1, ULBP2, ULBP3, USP45, UST, UTRN, VGLL2, VIP, VNN1, VNN2, VTA1, WASF1, ZBTB2, ZBTB24, ZC2HC1B, ZC3H12D, ZDHHC14, ZNF292, ZUP1

Column: 5323614.f3.xlsx-Supplement_Table_3-8p23_3
Caption: Table S3: records of genes that are notably deleted on each fragment  Click here for additional data file
Genes (187): ADAM28, ADAM7, ADAMDEC1, ADRA1A, AGPAT5, ANGPT2, ARHGEF10, ASAH1, ATP6V1B2, BIN3, BLK, BMP1, BNIP3L, C8orf48, C8orf58, C8orf74, CCAR2, CCDC25, CDCA2, CHMP7, CHRNA2, CLDN23, CLN8, CLU, CNOT7, CSGALNACT1, CSMD1, CTSB, DCTN6, DEFA1, DEFA1B, DEFA3, DEFA4, DEFA5, DEFA6, DEFB1, DEFB103A, DEFB104A, DEFB105A, DEFB106A, DEFB107A, DEFB109B, DEFB130A, DEFB134, DEFB135, DEFB136, DEFB4A, DEFB4B, DLC1, DLGAP2, DMTN, DOCK5, DOK2, DPYSL2, DUSP4, EBF2, EGR3, ELP3, ENTPD4, EPHX2, ERI1, ERICH1, ESCO2, EXTL3, FAM167A, FAM86B1, FAM86B2, FAM90A10, FAM90A7, FBXO16, FBXO25, FDFT1, FGF17, FGF20, FGL1, FHIP2B, FZD3, GATA4, GFRA2, GNRH1, GSR, GTF2E2, HMBOX1, HR, INTS10, INTS9, KBTBD11, KCTD9, KIF13B, LEPROTL1, LGI3, LONRF1, LOXL2, LPL, LZTS1, MBOAT4, MCPH1, MFHAS1, MICU3, MSR1, MSRA, MTMR7, MTMR9, MTUS1, MYOM2, NAT1, NAT2, NEFL, NEFM, NEIL2, NKX2-6, NKX3-1, NPM2, NUDT18, NUGGC, OR4F21, PBK, PCM1, PDGFRL, PDLIM2, PEBP4, PHYHIP, PINX1, PIWIL2, PNMA2, PNOC, POLR3D, PPP1R3B, PPP2CB, PPP2R2A, PPP3CC, PRAG1, PRR23D1, PRR23D2, PRSS55, PSD3, PTK2B, R3HCC1, RBPMS, REEP4, RHOBTB2, RP1L1, SARAF, SCARA3, SCARA5, SFTPC, SGCZ, SH2D4A, SLC18A1, SLC25A37, SLC35G5, SLC39A14, SLC7A2, SMIM18, SORBS3, SOX7, SPAG11A, SPAG11B, STC1, STMN4, TDRP, TEX15, TNFRSF10A, TNFRSF10B, TNFRSF10C, TNFRSF10D, TNKS, TRIM35, TRMT9B, TUSC3, UBXN8, USP17L1, USP17L2, USP17L3, USP17L4, USP17L7, USP17L8, VPS37A, XKR5, XKR6, XPO7, ZDHHC2, ZNF395, ZNF596, ZNF705B, ZNF705D, ZNF705G

Column: 5323614.f3.xlsx-Supplement_Table_3-1p36_31
Caption: Table S3: records of genes that are notably deleted on each fragment  Click here for additional data file
Genes (9): ACOT7, CHD5, GPR153, HES3, ICMT, KCNAB2, NPHP4, RNF207, RPL22
